Gene lists read by software from the paper's tables and supplementary files (Rummagene). Names were converted to human gene symbols, whatever the organism studied; row order is not kept.

Genes (190): SELENOI B4GALNT1 HOXD8 MMP19 MTMR9 ZSCAN2 DNAH11 TMPRSS5 DCST1 HSDL1 CPSF4 ELL3 NECAP1 SNW1 TESK1 RRP1 REV3L KCNN4 TYMP XRRA1 MECP2 ZNF18 LIMK2 LRRC34 TRIM3 AP5B1 ODR4 UBAP2 SNX10 KIF9 ATL2 PDE4C GLB1L2 DDAH1 ID2 PIEZO1 MCF2L KCTD17 MACROD1 ECI1 MUTYH SEMA6D MYO7B WDR3 CUL9 FCHSD1 MAP3K15 PRSS36 KRT13 CCZ1 RAF1 DDX50 AXIN2 MOGS FAAH HYPK SLC35A2 ALOX12B SWSAP1 SLC12A9 ATF2 PLCD4 SERTAD3 MSH5 MAN2A2 NPAT CMYA5 BRICD5 NKAIN4 PGLYRP1 TTN FGA ADPGK TTI2 STAB2 TSSC4 SLC44A1 ZNF600 QSOX2 FBXL13 HERC4 SMIM22 MEIS1 VWCE ZNF879 SCYL3 SZT2 SEC31A PTPRN MEGF6 SYT2 SLC6A16 HMX3 PARP8 NR2C1 SON PROCA1 SLC39A4 PLEKHG5 NADK2 RNF43 SEC14L1 MAN2B2 NAXD ANKRD36 RNF217 STAG3 NDST2 MAU2 CRAMP1 GDPD5 EDC4 ZNF598 SLC9A6 ANGPTL1 TJP3 STEAP4 CCDC57 PABPC4 ADAM20 DIDO1 MPP2 MRPL39 EIF5 CSK MTMR11 MICB AARS2 TUBE1 ANKRD13B CDCA5 CCDC62 ZNG1A WWP2 PRPF38B WDR19 HOXA4 ERBB3 RTL10 ARK2N SYNE1 PTH1R CHD5 CDK16 DOCK6 SLC47A1 FCHO1 EIF3F ANO9 TNFRSF6B KMT2C DNAJB13 ZNF276 CCDC38 PABPC1L DNAH1 CAB39 MON1A DUOX1 CYB561 SPDYE2 MAMDC4 NAF1 CFD DNAAF3 IQUB PAFAH1B2 GDF9 MSTO1 SGK1 CDK18 BEGAIN CP ALS2CL AR ADAM15 CD53 IFITM1 ATPAF1 SEC31B GDPD3 CYTH1 IFRD1 KIAA0513 ACVR2A UMAD1 GRIN3B STXBP2 TRIT1 HOXB3
Column: Supplementary_Data4.xlsx-Table_S6_DDX41_vs_Ctrl_IR_RAS_p-Unnamed_28
Caption: cutoff of P≤0.05 was set to identify high-confidence RASEs and 707 RASEs were identified (**Tables SVI**)  Supporting Data

Genes (368): PARPBP YDJC POGLUT1 SMIM11 UBAP2L RHOC TJP2 PMS2 ARID1B TCAF2 DSP PTK6 IGF1R TOP3B PTBP3 CCNB1IP1 EPB41L1 DAG1 TOR2A AOPEP U2AF1L4 DHFR ELMOD3 SEMA4F TARBP1 MROH1 RAPGEF1 LRRFIP1 ARID3B CAMK2G NR4A1 FOXP1 IL15RA KRT15 FZR1 AURKA LSS PARP8 TBC1D22B BROX PDZD2 PABPC1L ZSWIM7 ORMDL1 DUSP11 GPR137 GTF2H1 UTP4 TCF7L2 TMCO1 UBXN11 PPT2 NBPF9 TBC1D15 ARMCX3 CEBPZOS DELE1 KLHL36 MAPKAP1 SKA2 SMG6 DCP2 ZNF800 MAP4K3 DCAF6 SLC19A1 NBPF20 PTPRH HEMK1 SH3GL2 LIG3 SLC25A19 ATAD2B PPP1R12A CHD3 MPHOSPH9 NR1D2 TNRC6B MCEE AGAP6 LDAH UNK LIMA1 PMF1 KANK2 HS6ST2 MAP4K2 ADAMTSL5 VDR ZSCAN32 ZNF598 CEP76 NOD1 CCNT2 SEMA4D MAPT FGFR4 DNAAF3 WDSUB1 SNX14 SLC16A3 DCUN1D2 PAEP CNOT4 HSPH1 PTPN13 CAMTA1 CHID1 PPP1R26 PTPN3 ST6GALNAC6 CORO6 ZFX RNF126 RLIG1 RIC1 GSDMB BRD8 NUMB SPIN1 PRKACB MRPL18 FBXO4 KANSL2 TRAK1 SMARCA2 ZFP41 HP1BP3 MTMR11 GRB7 PHF3 NFIC TXNRD1 MYRF PEX13 SAYSD1 RNF38 UBIAD1 CKLF GCOM1 TBC1D1 ZNF548 KDM5A DGKA ARAP1 KLHL5 TECPR1 SAR1A SMAD2 ARHGEF16 PPP3CC PATZ1 COL4A5 GET1 SEC16A MOCS2 TCTN1 KDM2B WDR90 METTL22 ERICH1 CA12 GRB2 RNF169 C12orf43 BCAP29 DCTD CLSPN TMEM107 RNF170 ABHD11 PRKAA2 FNDC3B RNMT PDE4D SPIDR STK38L NIPSNAP2 ANGEL2 EEF1D GABPB1 CSNK1E RBM12B CKLF-CMTM1 CCNL2 GLB1 ZBTB44 UQCRB DST TBP MAGOH RNF138 FGFR1 PUS7L RAB29 ADGRE2 RNF123 ZHX3 TMEM263 AGAP1 DENND3 CCNL1 CEP170 HMGCL CYP3A5 TERT CENPK GRB10 KIAA0586 ZC3HAV1 AAGAB FAM222B TMEM41B PLA2G6 RPS6KC1 THUMPD3 SREK1 MSH5 UBA52 PPIP5K2 NFATC3 SSR4 SPG7 TTC13 ZNF721 ANXA2 SULT1A4 GSTM1 PPP1R3F REV1 GOLGA7 MTMR12 MADD PML ATG9A GGPS1 ARHGEF10L SMN2 VAMP4 ARMC8 PLSCR1 NEDD4L SNX24 RAP1GAP2 SPECC1L KMT2E PPP6R2 FAM131C FBF1 WLS PDCD2 TANK CDK13 ST7 AURKB RBM42 DUS4L NFAT5 HERC1 PRR5L ADAMTS10 CPNE1 ZNF780B NAXD CEP170B LRIG2 SEC31A COL26A1 PLD3 RAD51B N4BP2L2 PCNX2 AIG1 PCNX1 TRPM4 MCM8 FIGNL1 PRMT1 HECTD2 CCDC18 STYXL1 FAAP100 YWHAZ FYRD1 KDM1B POLD4 PABIR2 LY6E ATP9B PEX6 BBS9 NEK3 ZFAND3 LBHD1 HROB RHPN1 KIF24 REEP4 MLST8 MDC1 ZFAND1 SLC25A36 KIAA1191 THOC5 CHEK1 STOX2 RUBCN ZNF232 SYNE1 SIAE ZKSCAN4 NLRX1 CYRIB CCDC57 PDE10A C6orf89 SLC25A14 TENT2 PRKRIP1 RTEL1 VPS13D MICA PTS APH1A IGF2BP2 ARL6IP4 RPS2 ENTPD6 TMEM268 PRPSAP2 TCP11L2 JHY IL32 CBARP MAP3K10 MANEAL ENGASE AGO3 INTS4 DNAH14 SHTN1 ARSB CREM ZKSCAN5 SZT2 SDR39U1 CPT1B CYP11A1 TNPO2 PBRM1 GSTT2B PLEKHG3 MANBAL MAPK12 PKIG TP53I13 DNASE1 PMS1 SACK1B B9D1 HYOU1 RTKN ATP6V0B ZMIZ2 ZNG1E TNK2 TRMT2B TPM1
Column: Supplementary_Data5.xlsx-Table_S7_DDX41_vs_Ctrl_NIR_RAS-Unnamed_38
Caption: was set to identify high-confidence RASEs and 707 RASEs were identified (Tables SVI and **SVII**)  Supporting Data

Paper: PMC7859996
